Source: Rummagene, which extracts columns of genes from supplementary tables. Genes are given as human symbols even where the study used another organism, and not in the table's order.

Genes (5): APOC1, APOE, FCHO1, KDM4B, ZNF527
Column: mmc1.pdf-0-Gene

Genes (9): CREB3L3, FAAP24, FCER2, JAK3, NECTIN2, PIK3R2, PLIN3, SULT2B1, ZNF552
Column: mmc1.pdf-1-Unnamed_0

Genes (7): KDM4B, LILRA4, MVB12A, OLFM2, SIN3B, ZNF160, ZNF431
Column: mmc1.pdf-3-Unnamed_0

Genes (12): APOC1, APOE, CACNA1A, CD209, CGB5, INSR, JAK3, LILRB3, NECTIN2, PTPRS, RAB8A, ZNF765
Column: mmc1.pdf-4-Gene

Genes (14): APOC1, DMWD, MBOAT7, NECTIN2, NFKBID, NLRP12, RFPL4AL1, SLC6A16, TMEM150B, ZNF283, ZNF558, ZNF585A, ZNF626, ZNF98
Column: mmc1.pdf-5-ACER1

Genes (11): APOC1, APOE, CACNA1A, CD33, FCHO1, LOC107985303, NLRP12, PLEKHA4, SLC8A2, SPMAP2, VAV1
Column: mmc1.pdf-7-Gene

Paper: PMC10910245
